Paper: PMC7892327
Source: Rummagene, which extracts columns of genes from supplementary tables. Genes are given as human symbols even where the study used another organism, and not in the table's order.

Column: 439_2021_2264_MOESM2_ESM.docx-0-Gene_Symbol
Caption: Supplementary file2 (DOCX 37 KB)
Genes (16): IFNAR2 ERCC6L2 CDH15 SELENOW KEAP1 IL10RB HMMR ABO NAPSA CNN3 OAS1 DLX3 TYK2 LZTFL1 SLC22A5 SLC6A20

Column: 439_2021_2264_MOESM2_ESM.docx-1-Gene_Symbol
Caption: Supplementary file2 (DOCX 37 KB)
Genes (26): SLC25A37 ERCC6L2 TOPORS FCER1G OBSCN SEMA4G MAPT MRPL43 NAPSA TICAM1 C2CD5 IL15RA SLC22A5 SLC22A31 DLX3 LRRC37A2 AKR1C8 KLHL6 INPP5B IFNAR2 ATP5PO DRC3 DNPH1 IBA57 CNN3 TOGARAM2
